Paper: PMC6341981
Gene lists read by software from the paper's tables and supplementary files (Rummagene). Names were converted to human gene symbols, whatever the organism studied; row order is not kept.

Column: v1.xml-Table_1-Gene
Genes (26): ABCC8, EIF2AK3, FOXP3, GATA4, GATA6, GCK, GLIS3, HNF1B, IER3IP1, IL2RA, INS, KCNJ11, LRBA, MNX1, NEUROD1, NEUROG3, PAX6, PDX1, PTF1A, RFX6, SLC19A2, SLC2A2, STAT1, STAT3, WFS1, ZFP57
